Paper: PMC12618052
Source: Rummagene, which extracts columns of genes from supplementary tables. Genes are given as human symbols even where the study used another organism, and not in the table's order.

Column: jci-135-191103-s027.xlsx-Figure_7_-_Panel_B-Unnamed_1; jci-135-191103-s027.xlsx-Figure_7_-_Panel_B-Unnamed_19
Genes (3): IL4, IL17A, IL2
